Paper: PMC9915807 (part 2 of 2)
Gene lists read by software from the paper's tables and supplementary files (Rummagene). Names were converted to human gene symbols, whatever the organism studied; row order is not kept.

Column: media-2.xlsx-S15-Unnamed_1
Caption: 5,900 HCM cases, 68,359 controls and 9,492,702 variants with a minor allele frequency (MAF)>1% (**Supplementary Table 1**)
Genes (1439): AKAP13 COX16 YBX3 DNAAF4 MST1 GPX3 NRN1L GPR65 POLDIP2 UBE2K ADAMTS7 ZDHHC11 RUSC1 SLC19A1 SPATA1 LBHD1 ARMC8 WDR82 GPC2 MAP3K11 FGF1 TENM4 DDX52 GNG5 ART3 MAST2 GOSR2 CBR1 REEP3 IKZF3 LETM2 MYBPH UTP18 LUC7L2 FEM1A ITGBL1 ARHGEF5 MS4A14 PDZK1IP1 FERMT1 LPAR3 ZNF385C FYRD1 USP4 LOXL2 LRRC43 ADAM28 PRICKLE1 LATS1 CERKL TTYH2 ABCF2 LRP2BP IFT70A AP5Z1 SEZ6L SPATA24 FOXN3 ARHGAP42 UBR1 EFNB3 COX14 LPCAT2 GPR156 HNRNPU NFATC2 SNAP91 PROCR CRYGD HAGHL SEMA3A TELO2 KCNA4 CSK WARS2 FAM47E MGRN1 SPRY4 ZNRD2 NUTF2 PLD6 PPP1R13L ALPK3 CLMP FNIP2 SNRPA1 MST1R PHPT1 DAG1 H2AX ZNF287 DPH3 EMB TFCP2L1 PPP1R15A TMEM69 PIGP PRSS3 WDR90 EPB41 USP53 NAA60 ANKRD13B CACNB4 MAP3K10 CACNA2D2 MARK3 OIT3 CFAP43 KCNA3 TDG CTSC RNF169 C1orf174 PATL1 ROBO4 MVB12A CMYA5 ELF1 ST13 GRAMD1B ZNF644 PUS1 COX19 LYST RIPK1 FBLN5 LTBP3 ANTXRL GXYLT1 TRIM63 ALKBH5 MRPS5 SETD9 TNS2 TBC1D32 TBX20 TRPC4AP ANAPC13 FOXRED1 BLK HSPBP1 PLN RPAP2 CCDC9 DDX23 GATAD2B MTCL1 TSPAN2 APOBEC3G CLDN12 ROM1 NCLN YY1AP1 SPATA4 BAG6 ELMO2 ARHGEF4 A1BG RUSC2 HLTF PAAF1 EXOC7 TMEM198 LY6G5C GABRP SHOC2 COMTD1 RABGAP1 COQ7 ABHD16A NOS1AP BAZ2A DNAJC18 MLH1 TYK2 RPS16 PGAP3 DNAJC11 KBTBD3 RNF167 CAPZA2 CACYBP SULT1A2 C12orf43 ZSWIM5 RPS6KL1 ZNF708 SLC17A9 SYNPO2L CHPF SENP6 MGAT4A COPRS CLDN23 RPS6KA4 SMARCA4 C1QL3 SOST CLCNKB TMEM204 CEP63 UST KRT23 PTPN21 NUPR1 PLVAP SURF1 PHACTR1 ANKRD44 TIGD5 MTHFR COL4A2 VCPKMT GSTT2B SIX5 EIF2AK2 WNK2 GPR153 CCDC54 IGSF11 GAR1 PHACTR4 ILF3 RPS7 NRAP PHETA1 NET1 KIF1C TWF2 HEMK2 GLIPR2 FKBP7 NISCH MAP3K3 GOLPH3 HLCS PINX1 S100A3 FLI1 ZBTB5 CC2D2A RPS27A FNDC3B PTRH1 KCP SYMPK DNAJC15 ABHD2 LYSMD2 SIGLEC5 STING1 PPP2R1B SP3 ARHGEF19 BHLHE41 GLT8D2 RNF149 TTC9 MVK C1QTNF4 SRARP FRRS1L SLC22A7 GPR157 UBE4B DUS2 WNT3 DNAI4 AFMID RTN4 ZC3H14 NDUFV2 POC1A STK10 TIMM8B FAM171A1 RNFT1 DPYSL2 TAMM41 TNNT1 UTP3 GYG1 ACOT1 SLC44A2 ACBD4 IQANK1 WIPF1 ECE1 CYP1A1 VPS13A PJVK LGALS3BP MRE11 TAL1 KPNA4 NDUFS7 PDPK1 CHRAC1 ANKDD1A TMEM184A DCAF6 SLC30A2 PPP1R21 KCNJ11 ZNF624 GAPDH SLC44A1 NUDT13 EPB41L5 SYT11 ASS1 CNTLN GCSH SCOC AGAP5 SLC1A3 SLC25A24 MECR ACSS2 DHFR2 ZNF783 ZNHIT6 MAP4 TP53I13 MRGPRF ATP13A3 PDE8A TMEM70 PYHIN1 EIF1B VMAC PENK HOOK3 NPIPA1 FAAP20 C11orf98 DMPK ITGA7 AHR PMEPA1 RPL3 TMEM167A FZD2 NACA FBXO27 SCYL3 ARPC4 RIPK2 FHOD3 LEFTY2 RBM6 ADAM33 RHPN2 SEMA4A GLB1L2 ADAM32 RGL4 ARMC6 EOGT SLC35F1 CDC42 DAPK3 EPHA2 SETD4 HSP90B1 SPTB ZNF664 DGKG CD180 IL4R CEBPZOS TTC16 PLEKHA4 CCDC92 SLC25A39 CYP2C8 RMI2 ZNF98 SMAD3 BLVRA MUTYH DYSF SCGB3A1 BTN3A1 MYDGF ZNF70 TAGLN3 RGS10 UCN TIPARP HCN3 NEIL2 ARID2 REX1BD CDKL1 CCDC7 RAD18 CNOT8 CLHC1 ARMH3 MROH6 RTN4RL1 IFT54 REM1 MLF1 ERICH4 NEK11 TAB2 CAPS ABHD8 OCA2 IDH1 XPO4 WDR27 XRN1 FRRS1 KCND3 PIKFYVE MRPS16 GON4L FGL2 TSLIG2 GSC ZNF257 OSBPL10 MXRA7 BTRC PIM1 GFM1 ZNF587 CELA2B MSI1 MMP25 CASQ2 IQSEC3 MRPS21 HSPB2 CCDC136 MT1H SLC35D4 KDM6B ZFYVE16 ESS2 CNGA4 CLOCK TMEM200B SCAMP5 MNS1 L3MBTL1 PSMG1 GALK2 SPON1 MAP1LC3A LDB3 SCUBE2 TRIM2 PNKD SOCS6 VEGFC RASA3 DERL3 LGALS7B EIF4ENIF1 BACC1 BEAN1 MLXIP KCTD4 ZRANB1 TMEM182 ECI1 CLCNKA RNF34 POFUT4 IBA57 RPUSD4 PIGV BACH1 REEP6 HOXC6 HYAL1 WDR73 C7orf25 CCL26 GPX1 DLG5 STAB1 TECRL PLEKHA6 ENTR1 NFATC2IP HOXA3 SIL1 ZWINT PLD3 TNNC1 ITIH3 SV2B C20orf203 NAGPA MOCOS SSPN BEND5 C10orf62 ATP2C1 RASGRP3 MMP15 BAIAP2 PPCDC TRMT44 CLDN20 ZNF839 DHX36 PCDHGB5 CHMP4C ACYP1 RNASEH2C DEPDC7 ATP1B1 HOXC5 PLPP5 C19orf38 VPS52 KLHL40 GPATCH11 LPL IFI6 TIAL1 TRIL STON1 GCNT2 FAM110A SH2D7 UBE2R2 KCNK7 P2RX4 VWA5A POMT1 NTAQ1 DNAI3 TIGD7 TXNDC11 METTL2B NGRN TIMM50 ALDH5A1 RAB15 KCTD9 NCK2 TMEM97 TSC2 DNAH1 CDK5RAP1 CCDC141 TNFSF13 HLA-DPA1 CIB1 PWWP2A PRAG1 RRAS2 TRAPPC6B AIP NAXD CFAP96 DOT1L FMC1 GNGT2 APOA4 NR1H3 HEATR1 INHA PDLIM3 ZNF165 ACSF3 HINT3 CHD1L SEC62 GABARAPL1 CYP4F12 FERMT2 ARHGEF2 CFAP68 ARL17A CIT ARFGAP3 STX3 PIGH U2AF1L4 SUCLA2 SACK1B N4BP2 RER1 GANAB CXCL12 BTBD1 ABRAXAS2 PIK3R4 RPF2 UBE2I PDZRN3 SIM2 ARHGAP19 DEF8 GRN PCSK2 SIRAL1 COMMD5 PCDHB3 WDR83OS GTF2A2 MAP3K1 ANKRD40 SMARCD3 HIGD1A WT1 FCAR NT5DC3 ARHGEF10 IGSF6 FBXO22 SPPL2A UBASH3A TNPO3 TFB1M GPR22 RMND1 EPHA1 NSD3 KCNMA1 MPEG1 SAT2 LSM1 SLC2A12 NT5C3A IFT88 PARD3 PANX1 CLGN PLEKHM2 EHMT2 TROAP MACROH2A1 SNN KCTD20 MFHAS1 DUSP3 ABLIM2 GRAP PTHLH CCNY HSD17B14 TMEM150C ZNF396 PRDX1 SMARCB1 TTC3 IFT81 SMIM43 ZNF569 RGS11 SRL PLEKHA3 DYNLT5 MAP3K2 LRP5 NPPB CCPG1 KDF1 GPR88 ADSL KDELR2 SLC8A2 KLRG1 CDC27 MAPT ENPEP ATF4 EEF1G KRR1 MRPL38 CCNT2 PWP2 ARHGAP1 CACNA1D ZNF229 CDC26 SPNS1 PBLD ITPR3 GBA1 TAPBP LUM CHRNA5 COL5A2 DGKB CTNNAL1 PCNX3 CNTFR AKT2 GGT7 ZNF160 EDARADD PCDHGB1 VCL ARHGEF39 TBCB PNMT MMP11 SLC9A3 KCNK3 EPM2AIP1 USP25 MRPS22 TULP4 GNB4 METTL16 CNOT11 HEMK1 ESRRB SPATS2L COX20 CELA2A DCBLD2 C2orf15 SASH1 SKA2 DDX10 BSG U2AF2 RPL4 FAM131C SEMA4D RMC1 IFT140 CHST9 TYW2 MYO9B LIMA1 MINDY4 GDPD3 BNIPL RNH1 DDX42 RAB37 PRPF4 ZBTB17 ZNF169 NAE1 C3orf18 NUBP1 CGB7 OLFM2 DZIP1L INTS7 LSMEM2 XPO7 TTF2 KATNB1 NIM1K NTNG1 CEND1 LYN RAB5B SUGP2 HSPB7 MSH6 CRACR2B ADH5 ASB1 RAET1G STRN BABAM1 KBTBD12 CCDC163 NIBAN2 EXOSC3 GDE1 RFTN2 KLHL27 CABCOCO1 WDR19 SBF2 ATF5 TLE2 MARVELD2 COPZ2 ANKRD2 TADA3 SH3BGR CAPN11 SFMBT1 LRIT3 FGFR3 SBNO1 SUMO4 VWA7 LYPLAL1 PRKCH FOXF1 FAM111A ADAMTSL4 NOD2 HIPK4 ZNF347 LSM4 CDV3 ACP2 SULT1C4 OPN4 SKI NGDN CMKLR1 SUCLG1 SLC25A51 CYP2R1 PRPSAP2 GNA13 RARRES1 MRTFA NMB BMP4 TBC1D2 CPN2 FMNL2 KIF15 MEIOB ZFP62 NLRC3 SEC23IP ZFP36L1 OR2W3 KAT5 POLR3D MYOZ2 BTAF1 MRPL55 E2F6 DHTKD1 PCDHGB6 SHCBP1 ANKRD9 ELMOD2 PROM1 SLFN12 LETMD1 LGR4 HEY2 ZNF415 EXOC1 FDXACB1 RPF1 OSBPL11 WDR81 AOAH CDKN2D NLRC5 GPN2 ARL17B MTMR9 PRKCA FUOM METTL21A RAB40B C11orf24 HCRTR1 NFATC3 ZSWIM8 ZNF676 BMS1 RPS15A ARHGAP17 CRIP3 SGIP1 FABP2 PPP1R7 KCNJ12 KLHDC8B SGF29 SMTN SLC35A3 SPMIP8 RSPH14 LLGL2 ZNF12 SORBS3 ZNF611 ZSCAN30 DPP10 NR2C2 CDC50B LSM14B TTC9B STIMATE RAB40C TEDC1 EXOC6B ARHGAP27 FIBP INPP5K PEPD ARL6IP5 FDPS CDH13 SLFN5 ST6GAL1 SCAMP3 RILPL2 AKAP6 STON2 TPGS2 ABCD2 PGAP1 RHOG NTAN1 CTSH APC IQCH MADD NUTM2A CSNK1G1 RNF185 PPP2R5A STT3B FOLH1 MGST3 VASN RNF123 DHODH A2M MMADHC CDKN3 CFAP20 TRAPPC12 DDHD2 BICC1 VMA12 TCP11L1 FRMD4B RNF150 TLR5 INKA1 TMEM151A NEK8 PPM1M EIF2B2 PIGX TMEM43 FAM222A QSOX1 RAMAC GNRHR KCNS3 DCAF15 DTX4 RAD9B IL17D PIWIL4 CEACAM19 ABCC5 PXT1 SNRPA TM6SF1 STK40 GTSF1 MADCAM1 ERBB2 MOB1B SMARCAD1 TTN TANC1 SFI1 GPR132 HSD17B11 HELZ KCNAB1 SQLE TPGS1 UBE2D3 MSH4 CP GFI1 PTPRC ARL6IP1 MYL4 GARNL3 HSPA4 ICAM1 EDC4 MYL6 NOVA1 ATP6V1F IGFALS WTAP ANKLE1 FPGS RAG1 RANBP3 TNFRSF11A CHST6 SLC35H1 ATG5 C1orf122 ZNF480 FARS2 FBXO32 QSER1 EDEM2 UBE3B MRPS14 POLK RASL11B ZBTB32 ATF7 OR5K2 SEC24D RAB11FIP5 GDPGP1 QPCT SLC7A6 ELOVL6 PPP1R18 CALM1 HIPK3 AP2S1 VASH1 NSMCE3 ZFYVE26 SERPINF2 CIZ1 RNF215 FAABTP CCDC85A C1orf226 VSX1 CFAP61 UQCC5 HYAL2 TENT4A PTPN5 BCAR1 PIERCE2 CHRNB1 TRPM7 CD302 ALAS1 CTSW PCSK4 ZNF34 KIF16B RSRC1 ZNF704 ZBTB44 MRAS ARHGEF3 WWOX C5orf47 HIKESHI CATSPERZ SPTBN5 POPDC1 WDR46 LRRC61 SPCS2 TIRAP ORMDL3 ECM1 CPNE3 AKTIP RASGEF1C STAC3 CD79B CERS5 PODNL1 C11orf52 ETFBKMT CD28 SEC24C PPP1R1A MTSS1 CBR3 XRCC4 CILP CPLANE2 ERO1B CCNI EPHB1 CSRNP2 LBR PTPRB PTGR1 MT1M ZNF280D LRIF1 GDPD4 FHIP2B PRRX1 FAM20B DMTN PDLIM1 RFT1 GNAI1 RNF6 ANKRD36C DYM MICOS10 PRKAB2 AK4 PEX5 TUFM RPS3 CYP8B1 SRP19 CACUL1 RPP30 CPT1C CTIF LUC7L3 TMEM106C FGFR1 PROB1 SYNM GRB7 DGAT1 PTPRE TEAD3 TP53INP1 HCFC2 SIAH2 ECHS1 IP6K3 NEK4 ZNF527 EXOG PIGU EEF1D NUBP2 CRIPTO ZNRF3 SETBP1 CLDND1 SOX8 TMEM216 HPCAL4 NSUN3 TCN1 FAM110D PCDHGA11 XKR6 DDI2 TCP1 IGHMBP2 TMEM256 FAM234A NUDT12 MCL1 PPP3CC RBM5 ARL1 GOLGA6L4 IGFBP4 POLR2A RCHY1 H3C1 XPO1 TMEM168 LURAP1L PIAS2 DHDH LMF1 HBP1 ARHGEF12 ACTN2 ENOSF1 SLC6A6 C8orf48 ZNF592 RBM4B SLITRK6 PCBP1 DYNLRB1 NAB1 TAOK1 YES1 ZNF552 RDH5 HEATR5B DKK1 EPN1 UBR4 TESK2 PRKD3 SZRD1 MAFG CCND2 TPD52L2 BTD DMWD PSENEN MYH7B MRPS33 IFRD2 PPIL4 GET1 IFNAR1 POLR3K NACAD ASIC1 WAC RBAK ISY1 FMNL1 UQCC1 MIA2 GOPC SEMA4B PDCD6 TMEM176B UBA7 MMP1 HSPB8 WDR11 GINM1 FAM117B TENM2 TACR2 STKLD1 ACSL5 RAB5A HFE TCEA3 FBXW4 TLR9 BOP1 ZNF202 ZBTB26 PRDX3 TNFSF12 ADPRHL1 TEKTIP1 FAM78A TRIM11 SLC7A9 TRIM65 STEAP1 MLST8 ANKRD17 LEFTY1 SRSF3 BLACAT1 PROM2 FES CCDC17 PLEC ZNF726 PRKRA ABITRAM BOD1 DNAJB7 RSPO3 LRMDA FKBP2 CNTN6 SEMA3F RNF170 ZNF10 KCTD7 METTL4 ITGB3 DES EID2B ZYX NCEH1 MPPED2 HHATL TMED3 DDB2 MYF6 CDC5L JPH2 SLC16A3 TBC1D8 HACL1 BAK1 NNT SELENOM TYRP1 NKTR C1GALT1 RFX8 KIRREL3 NSF FEN1 SNTB2 SPA17 PKP2 TNFRSF19 EPC1 KANSL1 LYRM4 CD300C HSF1 CHCHD4 STX19 POM121C GALC MPDU1 PTCH1 KIF21A SENP3 WDR91 MYOZ1 MAEA CUL1 TTC8 SECISBP2L MFSD1 SERP1 STBD1 VPREB3 AK6 ZNF208 MORC2 CPSF3 TM4SF1 SLC29A4 MEIOSIN SNORC SLC7A8 OGG1 PHF10 PCP4L1 RAB11FIP2 PNN GORAB SLC19A3 NEFH TBCD ZNF408 MICB FAM76A NUDCD2 HLF USP31 CMTM3 CCL13 MAD1L1 ESRP2 CYB5D1 ACKR2 FBXO11 DYNC1LI2 SMARCD2 ZNF429 UTP6 INPP5F KDM2B SLC7A5 C18orf21 BAD COG5 H4C9 CRMP1 UBR3 CEP72 ANKRD12 CFAP263 CCDC88B WHAMM PPP1R14B ARL8A DDX28 ATF1 ARPC5 SNCB HOXD8 SPPL2B REG1A SEC11A SLC41A1 TARS2 GPC6 POPDC3 CDKN1A NPC1 DNASE1L2 EPAS1 ANK3 PPARGC1B ZNF652 PRX PRMT6 SENP8 NUFIP1 XPC LRRC37A NHERF2 DUSP5 PXN SLC23A1 RAPGEF1 SLC1A5 TRDN CTSB POC1B SSR1 UBE2L3 OSR1 NAT8 CDH17 SEMA3B CYP4F11 PTPN12 RAET1E TMEM245 MUSTN1 KY EVI5L RNF139 ZNF253 MAN2B1 CLEC11A DIP2B CLN3 ZNF14 RHOBTB2 DLEU7 COL18A1 DCK STARD13 BTBD10 PHLDA1 TIMP2 ZNF772 SDR39U1 MSRA KCNA2 B9D1 OSER1 TNN
